Gene lists read by software from the paper's tables and supplementary files (Rummagene). Names were converted to human gene symbols, whatever the organism studied; row order is not kept.

Genes (11): ACAN, COL10A1, COL2A1, LOX, MMP13, P4HA1, PGK1, RPL13A, RUNX2, SOX9, VEGFA
Column: STEM-36-1380-s001.docx-0-Gene_of_Interest
Caption: Supporting Information Table S1  Click here for additional data file

Paper: PMC6124654
